Source: Rummagene, which extracts columns of genes from supplementary tables. Genes are given as human symbols even where the study used another organism, and not in the table's order.

Genes (37): A1BG ADA ADORA2B BATF CCR7 CD300A CD96 CR1 CXCL13 DEFA1 FCER2 GAPT IFNL1 IGLL5 IL18BP IL23R IL40 IL4R KLRC4-KLRK1 KLRF2 LILRB1 LILRB2 MALT1 MICA NLRP3 PARP3 PGLYRP2 RECK RNASE8 SIGLEC14 SPAG11B SPINK5 SPON2 TANK TREX1 TRIM6 TUSC2
Column: Data_Sheet_1.xlsx-S6-Unnamed_6
Caption: = 125 and GSE57495 (n = 63), were utilized as the external validation cohorts (**Supplementary Table S1**)  Click here for additional data file

Genes (44): ABI1 ADA ADORA2B ANGPT1 ANXA1 CD160 CD226 CD96 CFHR4 CORO1A CRHR1 CXCL13 DEFA3 DEFB106A EBI3 ECM1 FCER2 FCGR2B FER GATA3 HPX IL27 IL40 JAK3 KLRC4-KLRK1 LILRB1 MAD2L2 MALT1 MAPK14 MICA MUC12 NLRP3 NR1H3 PARP3 PGLYRP3 PLCL2 POLQ SCRIB SEMA4F SPON2 TANK TBX21 TICAM1 VSIG4
Column: Data_Sheet_1.xlsx-S6-Unnamed_7
Caption: = 125 and GSE57495 (n = 63), were utilized as the external validation cohorts (**Supplementary Table S1**)  Click here for additional data file

Genes (51): ABL1 ANXA1 APOA1 BAG3 BATF CD160 CD226 CD96 CDH17 CR1 CRHR1 DEFA4 DEFB114 DEFB131B F2RL1 FCER1G FCGR2B FOXF1 FOXJ1 GATA3 GNLY HDAC5 HLA-G HLX IL23R IL31RA IL4R IRAK3 KLRC4-KLRK1 LILRB1 LTA MAD2L2 MALT1 MICA NLRP3 NR1H3 PARP3 PGLYRP2 PSME3 RC3H1 SAMHD1 SBNO2 SIGLEC14 SLC25A6 SPINK5 TANK TICAM1 TREX1 TRIM6 XCL1 ZNF683
Column: Data_Sheet_1.xlsx-S6-Unnamed_8
Caption: = 125 and GSE57495 (n = 63), were utilized as the external validation cohorts (**Supplementary Table S1**)  Click here for additional data file

Genes (60): ABI1 ANGPT1 APOA2 BATF CD160 CD180 CD226 CD24 CD55 CD96 CR1 DDX1 DEFA5 DEFB106B DENND1B DOCK11 FGR FOXJ1 GRN GUCY1A1 HK1 HLX HMOX1 IFNL1 IFNLR1 IGLL5 IL23R IL27 IL40 IL6 KIR2DL1 KIR2DS2 KLK5 KLRC4-KLRK1 KLRF2 KLRK1 LILRB1 MAD2L2 MALT1 MAPK14 MUC12 NCKAP1 NLRP10 NLRP3 NR1H3 PGLYRP3 PGLYRP4 POLL PSMD14 PTPN6 PTPRC RASGRP1 SHLD3 SLAMF6 SPINK5 SPON2 TNFSF4 TRIM38 UNC13D VSIG4
Column: Data_Sheet_1.xlsx-S6-Unnamed_9
Caption: = 125 and GSE57495 (n = 63), were utilized as the external validation cohorts (**Supplementary Table S1**)  Click here for additional data file

Genes (64): A2M AP1G1 BCL2L11 C4BPA CD160 CD226 CD24 CD300LD CDH17 CLEC12B CLU DEFA1 DEFA6 DHX36 ECM1 EIF2AK2 EXOSC6 F2RL1 FCER1G GATA2 HAVCR2 HPX IFNA2 IGLL5 IL10 IL12A IL12B IL13RA2 IL18 IL1B IL40 IRAK3 KARS1 KLRK1 LBP LILRB1 MAD2L2 MALT1 MASP2 MICA MTOR MUC12 NKX2-3 NLRP10 NR1H3 PARP3 PGLYRP1 PGLYRP3 POLM POLQ PQBP1 RARRES2 RC3H1 RRAS SHLD3 SLAMF6 SPON2 TAB1 TBX21 TLR4 TNF TNFSF13B TRAFD1 TSPAN32
Column: Data_Sheet_1.xlsx-S6-Unnamed_10
Caption: = 125 and GSE57495 (n = 63), were utilized as the external validation cohorts (**Supplementary Table S1**)  Click here for additional data file

Genes (66): ANGPT1 ANGPTL4 ANXA1 BATF C4BPB CCR6 CCR7 CD160 CD19 CD226 CD274 CLEC10A CLU DEFA3 DEFB1 DEFB118 FAM3A FCER1G FCGR2B FCRL3 FER GATA3 GPR183 HFE IDO1 IFNB1 IGLL5 IL12B IL12RB1 IL18BP IL1B IL1R1 IL23R IL33 IL40 IL4R IRAK3 KDELR1 KIR2DS2 KLRC4-KLRK1 KLRF2 LGALS9 LTA LYN MAD2L2 MALT1 MAPK3 MSH6 NLRP10 NLRP3 PARP3 PQBP1 PRKCE PSME3 RC3H1 SH2B3 SHLD3 SPAG11B SPINK5 TNF TNFSF13B TOM1 TRAFD1 TREX1 TSPAN32 UNC13D
Column: Data_Sheet_1.xlsx-S6-Unnamed_11
Caption: = 125 and GSE57495 (n = 63), were utilized as the external validation cohorts (**Supplementary Table S1**)  Click here for additional data file

Genes (61): ADAM8 APOA4 ARG1 BATF CD160 CD226 CD24 CDK6 CR1 CRTAM DEFA4 DUSP10 EBI3 ENPP3 EXOSC6 FCGR2B FES FLOT1 FOXJ1 HK1 HLA-F HLX HMGB1 IFNL1 IGLL5 IL13 IL18BP IL1R1 IL2 IL20RB IL23R IL33R IL6R IRAK3 KLRC4-KLRK1 KLRF2 LILRB1 MALT1 MICA MLH1 MUC12 NR1H3 PARP3 PGC PRKCZ PTK2B PTPN6 RASGRP1 REG3G RIGI SHLD1 SHLD3 SORBS1 SPINK5 SPON2 SUCNR1 TBX21 TRIM6 WNT5A ZFPM1 ZNF683
Column: Data_Sheet_1.xlsx-S6-Unnamed_12
Caption: = 125 and GSE57495 (n = 63), were utilized as the external validation cohorts (**Supplementary Table S1**)  Click here for additional data file

Genes (64): ADAM8 ALOX15 ANGPT1 APOA1 ARG2 ARPC5 CCR6 CD160 CD33 CD84 CD96 CHGA CPB2 CR2 CXCL13 DEFA5 DUSP10 EBI3 FCGR2B FGR GPR183 HLA-F HLA-G HMGB1 HMOX1 HRG HUWE1 IFNA2 IL12B IL23A IL40 IL4R KLRC4-KLRK1 LDAF1 LILRA2 LILRB1 LTF MALT1 MAPK14 MICA MSH2 MUC12 NLRP10 NLRP3 NPPA NR1H3 PHB1 PSMD14 PTPN6 PTPRC PVR RARA RASGRP1 RNF168 ROMO1 SHLD3 SYK TBX21 TNFRSF14 TNFSF13B TOM1 TREX1 TRIB1 ZFPM1
Column: Data_Sheet_1.xlsx-S6-Unnamed_13
Caption: = 125 and GSE57495 (n = 63), were utilized as the external validation cohorts (**Supplementary Table S1**)  Click here for additional data file

Genes (58): ANXA1 APLF APOA1 APOA2 ARPC4 ARPC5 BCL6 CD300A CD96 CHUK CLC CPN1 CRP DEFA6 DEFB127 DLL1 FCER1G FOXF1 GNLY GPR183 HCFC1R1 HRAS HSPD1 IFNB1 IFNE IL12RB1 IL2 IL6R IRAK3 KLK7 KLRC4-KLRK1 KLRF2 MALT1 MIF MUC12 NECTIN2 NLRP3 NOS2 NR1H3 PARP3 PQBP1 PRKCQ PSME3 RIPK3 SERPING1 SHLD1 SPINK5 STXBP1 TBX21 TICAM1 TNF TNFRSF13C TNIP1 TSPAN2 TYROBP VSIG4 XCL1 ZMPSTE24
Column: Data_Sheet_1.xlsx-S6-Unnamed_14
Caption: = 125 and GSE57495 (n = 63), were utilized as the external validation cohorts (**Supplementary Table S1**)  Click here for additional data file

Genes (55): ACTR2 APOA2 ARPC3 ARPC5 C4BPA CD160 CD55 CEACAM1 COLEC10 CORO1A CPN2 DDX1 DEFA1 DEFB1 DUSP10 DYSF ECI1 ERCC1 EXOSC6 F2RL1 FLOT1 GATA2 GPRC5B HFE HLX IFNA1 IGLL5 IL10 IL12A IL12B IL18 IL27 IL4R IL6 LFNG LRRC17 MICA MUC12 MUCL1 NFKBIZ NLRP10 NLRP3 NOD2 NR1H3 OTOP1 PLA2G1B POLQ RNF168 SPON2 STAT6 TLR6 TRIM10 TRIM6 VAMP7 VSIG4
Column: Data_Sheet_1.xlsx-S6-Unnamed_15
Caption: = 125 and GSE57495 (n = 63), were utilized as the external validation cohorts (**Supplementary Table S1**)  Click here for additional data file

Genes (54): ADAM8 ADGRE2 APLF ARPC1B ARPC4 BTN3A3 C4BPB CCR2 CLC CR1 DEFA3 DHX36 DUSP10 EXOSC6 FCER1G FCER2 FSTL3 H2BC12L HAVCR2 HLA-F IFNA2 IFNL2 IL12B IL12RB1 IL1B IL23A IL23R IL6 IRAK3 KARS1 KLRC4-KLRK1 LGALS1 MAD2L2 MAPK14 MASP2 MAVS MICA MTOR MUC12 NFKBID NOD1 PAXIP1 PGLYRP2 PQBP1 PSMB11 PSMD14 RASGRP1 RPGR SHLD3 SMAD7 SYK TNFSF4 TRAF3IP2 TREX1
Column: Data_Sheet_1.xlsx-S6-Unnamed_16
Caption: = 125 and GSE57495 (n = 63), were utilized as the external validation cohorts (**Supplementary Table S1**)  Click here for additional data file

Genes (54): ABCC9 ACTR1B ACTR3 ARPC3 ARPC5 CCL19 CD300A CD59 CD96 CDH17 CR2 CREBBP CRK DEFA4 ERCC1 F2RL1 FCGR2B FFAR3 FHIT FOXP3 GAPT GATA3 HLA-G HMOX1 IFNA4 IFNB1 IL12RB1 IL18 IL1R1 IL33 KLRC4-KLRK1 LILRB1 LILRB2 MAD2L2 MAPK14 MFNG NDFIP1 NLRP3 PGLYRP3 PMS2 PQBP1 PRF1 RBM14 RNASE3 SHLD1 SHLD3 SWAP70 TICAM1 TLR4 TRAF3IP2 TRIM38 TRIM6 VAMP8 ZP4
Column: Data_Sheet_1.xlsx-S6-Unnamed_17
Caption: = 125 and GSE57495 (n = 63), were utilized as the external validation cohorts (**Supplementary Table S1**)  Click here for additional data file

Genes (58): ACTR2 ADCY7 APOA1 ARPC1B ARPC4 ARPC5 BATF CD226 CD55 CFHR4 CLCF1 CLEC4E CLEC4G CLEC4M CRTAM DCST1 DDX1 DEFA5 ERCC1 FCER1G FCRL3 FFAR2 FOXJ1 HUWE1 IDO1 IFNA5 IL10 IL27 IL27RA IL31RA IL4 IL4R IRF4 JAK3 MALT1 MAPK3 MUC17 NLRP3 NOTCH2 NR1H3 PAXIP1 PGLYRP2 POLB PTPRC RASGRP1 RPL39 RSAD2 SNX4 TAB1 TICAM1 TLR6 TNIP1 TREX1 VSIG4 WASF2 WNT5A XCL1 ZBTB7B
Column: Data_Sheet_1.xlsx-S6-Unnamed_18
Caption: = 125 and GSE57495 (n = 63), were utilized as the external validation cohorts (**Supplementary Table S1**)  Click here for additional data file

Genes (59): A2M ACTR3 ADAM8 AICDA APOA2 APOA4 ARG1 ARPC2 ARPC3 ARPC4 BTN2A2 BTN3A3 CD86 CDH17 CLEC10A CR1 CXCL13 DEFA1B DEFA6 DHX36 DRD2 FCER2 FOXP1 GAB2 IFNA2 IFNA6 IL13 IL15RA IL23A IL4R IL6R JAK3 KDELR1 LY9 MAPK14 MSH6 MTOR MUC12 NLRP3 NOD2 NR4A3 PAXIP1 PGLYRP2 PGLYRP3 PLCG2 PSMA8 PVR RIGI RNF41 SHLD1 SLAMF6 SLC11A1 SOCS5 SPINK5 SWAP70 TLR6 TNF TRAF3IP2 TSPAN32
Column: Data_Sheet_1.xlsx-S6-Unnamed_19
Caption: = 125 and GSE57495 (n = 63), were utilized as the external validation cohorts (**Supplementary Table S1**)  Click here for additional data file

Genes (55): ACTR2 ARG1 ARG2 ARPC1B ARPC3 ATP6AP2 C3 CAMP CCL19 CCR2 CD226 CD74 CGAS CHGA CLCF1 CRK DDX1 DEFB1 DOCK10 F2 F2RL1 GATA3 HEXIM1 IFNA2 IFNA7 IFNB1 IFNL1 IL12B IL13RA2 IL6 LILRB1 MAD2L2 MUC15 NECTIN2 NLRC3 NOD1 PGLYRP3 PIAS3 PQBP1 PRNP PSME3 RC3H2 SEMA7A SH2D1B SLAMF6 SPINK5 SWAP70 TBX21 TICAM1 TLR2 TNFRSF13C TRIM10 TSPAN32 WASF2 ZBTB1
Column: Data_Sheet_1.xlsx-S6-Unnamed_20
Caption: = 125 and GSE57495 (n = 63), were utilized as the external validation cohorts (**Supplementary Table S1**)  Click here for additional data file

Genes (56): A2M ACTR3 ADAM10 ADCYAP1 ARPC1B ARPC2 ARPC5 BCL10 C6 CD160 CD55 CEACAM1 CFHR4 CLC CLCF1 CLEC10A CLEC4C CLEC4E CNPY3 DEFB4A DHRS2 DHX36 EXOSC6 FCER1G FCER2 FCRL3 FFAR3 GPC1 HMGB1 IFNA8 IFNB1 IFNL4 IL10 IL12RB1 IL2 IL6R ITFG2 LGALS9 N4BP2L2 PAXIP1 PQBP1 PRKCQ PRKCZ PSME3 RBM14 RC3H1 RIPK2 SAMHD1 SMAD7 TBX21 TNF TNFSF13B TRIM6 UNG VSIG4 XCL1
Column: Data_Sheet_1.xlsx-S6-Unnamed_21
Caption: = 125 and GSE57495 (n = 63), were utilized as the external validation cohorts (**Supplementary Table S1**)  Click here for additional data file

Genes (52): ACOD1 ACTR2 ACTR3 ANKH ANXA1 ARPC4 ARPC5 BATF BCL3 CCR6 CD55 CDK6 CHGA CLC DDX21 DENND1B ELANE EXO1 EXOSC6 F2RL1 FCGR2B FCRLB FFAR2 FOXP1 FOXP3 GPNMB HAVCR2 HMGB2 IFNA10 IL10 IL18 IL18R1 IL4R LTF LYN MALT1 MASP2 MSH6 MUC20 NFKBIZ PGLYRP2 POLL PSMD14 RARA RASGRP1 RIGI SCRIB SIRT1 SLC11A1 TAB1 TNFRSF1B WASF2
Column: Data_Sheet_1.xlsx-S6-Unnamed_22
Caption: = 125 and GSE57495 (n = 63), were utilized as the external validation cohorts (**Supplementary Table S1**)  Click here for additional data file

Genes (54): A2M ACTR2 ADAM15 ADAM8 ARPC3 ARPC4 BCL6 CD36 CD80 CLCF1 CLEC10A COL3A1 CR1 CTSC CXCL13 DDX1 DOCK11 EP300 F2 FCER1G FOXJ1 GATA3 HK1 HLX HSPD1 IDO1 IFNA13 IFNL1 IL13RA2 IL7R IRAK3 JAK3 LILRA2 LILRB2 MERTK NOS2 NPPA OPTN PGLYRP3 POLM PRSS12 PSMD14 PSME3 RAET1E SAMHD1 SPINK5 TBX21 TNFSF4 TRIM6 WNT5A XBP1 ZBTB7B ZC3H12A ZP3
Column: Data_Sheet_1.xlsx-S6-Unnamed_23
Caption: = 125 and GSE57495 (n = 63), were utilized as the external validation cohorts (**Supplementary Table S1**)  Click here for additional data file

Genes (49): ADAM8 ADORA2B ANGPT1 ARG1 ARPC1B ARPC2 ARPC3 BPIFA1 CCR2 CD226 CD74 DHX36 ENPP3 EXOSC6 FCER1G FCGR2B FLOT1 GATA3 GRN HEXIM1 HLA-DQB1 HLA-E HMGB1 IFNA14 IL2 IL23A IL27RA IRAK3 ITM2A JAK3 KLK5 LEAP2 LEF1 LILRB1 LOXL3 MSH6 OTOP1 PAXIP1 PIBF1 RASA4 RC3H1 RIPK3 SHLD3 TBX21 TCIRG1 TNFRSF14 TRIB1 TRIM28 XCL1
Column: Data_Sheet_1.xlsx-S6-Unnamed_24
Caption: = 125 and GSE57495 (n = 63), were utilized as the external validation cohorts (**Supplementary Table S1**)  Click here for additional data file

Genes (49): ACTR3 ANXA1 ARG1 ARG2 ARPC1B ARPC2 ATG5 BST2 C5AR2 CD160 CD300A CLCF1 CLEC4D CNOT7 CR1 CRHR1 CRISP3 DCD DLG1 FCN1 FER FFAR3 GAPDH HAVCR2 HLA-F HSPD1 IFNA16 IFNL4 IL23A IL23R IL4 LRRC17 MALT1 MAPK14 NFKBID NOD2 PDPK1 PIGR POLR3F PSMD14 PSME3 PYCARD RC3H2 SOCS5 SOS2 TBX21 TNFSF13B TREX1 TRIM38
Column: Data_Sheet_1.xlsx-S6-Unnamed_25
Caption: = 125 and GSE57495 (n = 63), were utilized as the external validation cohorts (**Supplementary Table S1**)  Click here for additional data file

Genes (46): ACTR2 ACTR3 CD274 CEBPB CRK CXCL1 DEFB118 F2RL1 FERRY3 FFAR2 FOXF1 H2BC21 HLA-DMB HLA-E HLA-G HMGB1 IFNA17 IFNG IFNL4 IL10 IL2 IRAK3 KDELR1 KLRK1 LILRB2 MAPK14 MASP2 NLRP3 PLA2G1B POLR3G PRKCQ PRKCZ PROS1 RASGRP1 RELB RIGI RIPK2 SHLD1 SIRPB1 SMAD7 STAT6 TGFB1 TICAM1 TIRAP TRIM13 ZMPSTE24
Column: Data_Sheet_1.xlsx-S6-Unnamed_26
Caption: = 125 and GSE57495 (n = 63), were utilized as the external validation cohorts (**Supplementary Table S1**)  Click here for additional data file

Genes (47): ACTR2 ADAM8 AGER BCL3 BTN3A3 CGAS CHUK CIB1 CLU CTSC CXCL2 DUSP10 FCER1G FLOT1 FOXJ1 FOXP3 FSTL3 GOLIM4 H2BC12 H2BC12L HLA-F HLX HMGB2 IFNA21 IL18R1 IL2 IL4 KLK5 LIG4 MSH6 NKX2-3 POLR3C RAC2 RAET1G RARA RASGRP1 RC3H1 RIPK3 RORA SHLD1 TAB2 TBX21 TGFB2 TICAM1 TNFSF4 TUBB4B WASF2
Column: Data_Sheet_1.xlsx-S6-Unnamed_27
Caption: = 125 and GSE57495 (n = 63), were utilized as the external validation cohorts (**Supplementary Table S1**)  Click here for additional data file

Genes (47): ADAM8 APLF ARPC2 BCL3 BTN2A2 BTN3A2 CCL19 CCR2 CCR6 CD226 CDKN1C CXCL3 DCST1 DDX1 EBI3 FCRL3 GATA3 H2BC11 HFE HLA-G HMGB1 HSPD1 IFNB1 IL10 IL1B IL23R IL33 IL4R LILRB1 MLH1 OTUD7B PGLYRP2 PRG3 PRKDC PSMD14 PSME3 PSME4 RORC SHLD3 SIRT1 STXBP1 TBX21 TGFB3 TKFC TOB2 ZBTB7B ZFPM1
Column: Data_Sheet_1.xlsx-S6-Unnamed_28
Caption: = 125 and GSE57495 (n = 63), were utilized as the external validation cohorts (**Supplementary Table S1**)  Click here for additional data file

Genes (49): ANXA1 AP1G1 APPL1 ARPC2 ATP8A1 BCL6 BPIFB1 CCR7 CD55 CLC CNPY3 DHX36 FBXW11 FCER1G FLOT1 GPI HK1 HMGN2 ICAM1 IFI16 IFNL4 IFNW1 IL1R1 IL2 IL20RB IL33R IL6 KLRG1 LIG4 LILRB1 LILRB2 LOC102724971 MALT1 MSH2 NDFIP1 NFKBIZ PGLYRP3 PTPN22 RIGI RNASE3 SHLD1 SHLD3 STXBP2 TNF TNIP1 TREX1 VAV3 WASF2 XCL1
Column: Data_Sheet_1.xlsx-S6-Unnamed_29
Caption: = 125 and GSE57495 (n = 63), were utilized as the external validation cohorts (**Supplementary Table S1**)  Click here for additional data file

Genes (47): ACTR1B ANTXR2 APLF CD300A CD80 CD96 CGAS CLEC4D CUEDC2 FCER2 FFAR3 FYN GAS6 HLA-A HLA-E HRG IFNL4 IFT54 IL12B IL33 IL4 IL6 INS KDELR1 LILRB1 MAEA MLH1 NBN NLRP6 PPIE PSMD14 PSME3 RAET1L RASGRP1 RC3H2 RNF168 RPL39 SEMA4A STAT3 TAB1 TLR6 TNIP1 TRAFD1 TREX1 TRIM6 VAMP7 XCL1
Column: Data_Sheet_1.xlsx-S6-Unnamed_30
Caption: = 125 and GSE57495 (n = 63), were utilized as the external validation cohorts (**Supplementary Table S1**)  Click here for additional data file

Genes (47): ADAM10 AP1G1 BAIAP2 BST2 BTN3A3 CALCOCO2 CDKN2B CST9 DRD2 EXOSC6 F2RL1 FCGR2B FCRL3 FFAR2 FOXP3 GATA3 GPR183 HLA-B HLA-F IFNE IFNL1 IL10 IL10RA IL12RB1 IL18 IL27RA KIR2DL4 KLK3 LAMP1 LILRB5 MAD2L2 MALT1 MSH2 NLRP3 NOD2 PPP3CB RASGRP1 RSAD2 SLC11A1 SPINK5 SYK TAB3 TLR6 VSIG4 WASF2 XCL1 ZC3H12A
Column: Data_Sheet_1.xlsx-S6-Unnamed_31
Caption: = 125 and GSE57495 (n = 63), were utilized as the external validation cohorts (**Supplementary Table S1**)  Click here for additional data file

Genes (46): AKAP8 ANGPT1 APLF ARG1 BTN2A2 BTN3A3 CAP1 CCR6 CD244 CD86 CDH17 CHCHD7 CLEC10A CLEC4E CXCL8 DDX1 DUSP22 EBI3 EXOSC3 FCER1G FLOT1 HLA-C HLA-G IFNA1 IKZF1 IL18 KARS1 LIG4 LILRB4 LOXL3 MSH6 MUCL1 NBN NLRC3 NLRP3 PSME3 RAB17 REG3G SLAMF6 SOCS5 SPN STAT6 TMBIM6 TRAFD1 VAMP8 ZBTB1
Column: Data_Sheet_1.xlsx-S6-Unnamed_32
Caption: = 125 and GSE57495 (n = 63), were utilized as the external validation cohorts (**Supplementary Table S1**)  Click here for additional data file

Genes (46): A2M ARPC1A ATP6AP2 BTN2A2 CD160 CLEC12B CPB2 CXCL10 DEFA1B DHX36 FCGR2B FFAR3 FLOT1 FOXP3 GRN HLA-E HMOX1 IFNA2 IFNK IL27RA IRF4 KIR2DL4 KLF2 LEF1 LILRA1 LILRA2 LILRB3 MLH1 MUC19 NFKBID NOD1 PAXIP1 PGLYRP2 PIK3AP1 PSMD14 PTPN6 SNX4 STAT6 TBX21 TGFB1 TMIGD2 TNFRSF13C TNFSF4 UNC13D VAT1 WASF2
Column: Data_Sheet_1.xlsx-S6-Unnamed_33
Caption: = 125 and GSE57495 (n = 63), were utilized as the external validation cohorts (**Supplementary Table S1**)  Click here for additional data file

Genes (45): ABR APOA1 ATG7 CAMP CCR2 CD160 CD84 CITED2 CLC CPN1 EXOSC3 FCGR2B FFAR2 FOXJ1 GAPT HK1 HLA-F IFNA4 IL31RA JAK3 KRT6A LGALS9 LILRA2 LILRB3 MIF MSH2 NOD1 PAXIP1 PGLYRP3 PGLYRP4 POLB PSMB11 PSMD14 PTPRC RBM14 RNF41 RRM2B SH2B2 SOCS5 TGFB2 TLR4 TNIP1 TRIB1 UNC13D WASF2
Column: Data_Sheet_1.xlsx-S6-Unnamed_34
Caption: = 125 and GSE57495 (n = 63), were utilized as the external validation cohorts (**Supplementary Table S1**)  Click here for additional data file

Genes (41): ADAM10 APOA2 BATF BTN2A2 CD209 CD74 CD96 CDC37 CLCF1 CPN2 EMILIN1 ERCC1 EXOSC6 F2RL1 FCGRT FER GAB2 GPRC5B HLA-E HLA-G HMGB4 IFNA5 LGALS9 LILRA3 LTF MAPK14 NBN NDFIP1 POU2F2 PSME3 RAB27A RBCK1 SHLD2 SIRT1 SLAMF6 TBX21 TGFB3 TLR6 TRAF6 TRIM27 VAV3
Column: Data_Sheet_1.xlsx-S6-Unnamed_35
Caption: = 125 and GSE57495 (n = 63), were utilized as the external validation cohorts (**Supplementary Table S1**)  Click here for additional data file

Genes (39): ADAM10 ADAR ANXA1 BCL6 BTN3A3 CD160 CD226 CGAS CLCF1 CLU CR1 CXCL9 F2RL1 FCER1G FOXF1 FOXP3 HFE HLA-F HRAS IFNA2 IFNA6 IL33 IRAK3 LY9 MYL9 PRDX4 PSMD14 REG3G RIF1 RIGI RIPK3 SASH3 SHLD2 SLC2A1 TAB1 TICAM1 TNF TNFSF4 VAMP7
Column: Data_Sheet_1.xlsx-S6-Unnamed_36
Caption: = 125 and GSE57495 (n = 63), were utilized as the external validation cohorts (**Supplementary Table S1**)  Click here for additional data file

Genes (40): AGPAT2 ALOX15 ARRB2 BAIAP2 BTN2A2 BTN3A2 CCR2 CCR6 CD96 CDK6 CEACAM1 CLEC4D CR2 CREBBP CUEDC2 DUSP10 EXOSC3 FCER2 FCRL3 FOXJ1 GLMN HFE HK1 HLA-G HLX IFNA7 IFNB1 KLK5 MUC7 NCKAP1 PDE8A PGLYRP1 PIAS3 PRKCZ PRKDC PTK2B RIF1 RSAD2 SHLD1 TNIP1
Column: Data_Sheet_1.xlsx-S6-Unnamed_37
Caption: = 125 and GSE57495 (n = 63), were utilized as the external validation cohorts (**Supplementary Table S1**)  Click here for additional data file

Genes (38): AICDA BTN3A1 CD55 CD86 CLEC10A CRISP3 CRP FCER1G FER FLOT1 GATA3 HAVCR2 HLA-E HPX ICAM2 IFNA8 IL27 IL31RA IRAK3 LEF1 LILRB1 LILRB2 MAPK3 MMP12 MUC17 NDFIP1 NOD1 OLFM4 RAET1G REG3A RNASE4 SCRIB SH2D1B SMAD7 USP18 XCL1 YAP1 ZMPSTE24
Column: Data_Sheet_1.xlsx-S6-Unnamed_38
Caption: = 125 and GSE57495 (n = 63), were utilized as the external validation cohorts (**Supplementary Table S1**)  Click here for additional data file

Genes (38): ALOX15 ARIH2 ARPC1A B2M BPIFA1 BPIFA2 CCT2 CD160 CD46 CLC DENND1B DUSP10 FCGR2B FES GATA3 GPI HLA-F HSPD1 ICAM3 IFNA10 IL1B IL27RA IL33 LILRB2 MALT1 PRKCE PSMA8 PSMD14 PTPRC RAET1E RAET1G RIPK2 SAMSN1 SERPINB9 SIRPB1 SPON2 TNIP1 TREX1
Column: Data_Sheet_1.xlsx-S6-Unnamed_39
Caption: = 125 and GSE57495 (n = 63), were utilized as the external validation cohorts (**Supplementary Table S1**)  Click here for additional data file

Genes (41): AMBP ANGPT1 BCL6 BTNL3 C4BPA CD22 CD300A CLEC4M COLEC10 CR1 DDX1 DOCK9 DUSP10 FGR H2BC21 HLA-G IFNA13 IKBKB IL18RAP IL1B IL1R1 MAVS MUC15 MYB N4BP2L2 NLRP10 NPC2 PADI2 PARP14 PAXIP1 PF4 PYCARD RAG1 RBM14 ROMO1 SH2B2 SIRPB1 SOCS5 TNIP1 TRIB1 TRIM6
Column: Data_Sheet_1.xlsx-S6-Unnamed_40
Caption: = 125 and GSE57495 (n = 63), were utilized as the external validation cohorts (**Supplementary Table S1**)  Click here for additional data file

Genes (39): C4BPB CCT8 CD274 CD300LF CD74 CD96 CR2 DEFB127 EXOSC6 FFAR3 FOXP3 H2BC12 HAX1 HLX IFNA14 IL18R1 IL1B IL1R1 IL6 KRAS LILRB4 MR1 PF4V1 PPARG RAG2 RBCK1 RNF168 SAMHD1 SH2B2 SHLD3 SWAP70 THOC1 TLR6 TRAF1 TREX1 VAV3 VSIG4 XCL1 ZBTB1
Column: Data_Sheet_1.xlsx-S6-Unnamed_41
Caption: = 125 and GSE57495 (n = 63), were utilized as the external validation cohorts (**Supplementary Table S1**)  Click here for additional data file

Genes (40): BCL6 BTN3A3 CCL26 CD226 CD300A CLU CRP CTSC CTSG DHX36 FFAR2 H2BC11 HEXIM1 HMOX1 IFNA16 IFNL1 IL10 IL1R1 IL2 IL33 KLRK1 LILRA2 LILRB2 LRRC17 MAD2L2 MSH6 MUC21 NOD2 PGC PLCL2 PMS2 PRKCZ SLAMF8 STAT6 TAB1 TICAM1 TIRAP TNFSF4 TREX1 ZBTB7B
Column: Data_Sheet_1.xlsx-S6-Unnamed_42
Caption: = 125 and GSE57495 (n = 63), were utilized as the external validation cohorts (**Supplementary Table S1**)  Click here for additional data file

Genes (41): ADAR ADCY7 ANGPT1 APOA1 AQP9 BAIAP2 BTN2A2 BTN3A2 CD55 CHUK CLCF1 CNPY3 DCLRE1C DLG1 FOXF1 GCNT3 HSPD1 IFNA17 IL18 IL2 IL33R IL4 IQGAP2 LEF1 LYN MAP3K7 MERTK MSH6 PLA2G1B POLB PTPN2 PYHIN1 RAET1E RBCK1 RC3H1 SUPT6H TBX21 TRIM22 VSIG4 ZC3H12A ZMPSTE24
Column: Data_Sheet_1.xlsx-S6-Unnamed_43
Caption: = 125 and GSE57495 (n = 63), were utilized as the external validation cohorts (**Supplementary Table S1**)  Click here for additional data file

Genes (40): ADORA2B ANXA1 APOA1 APOA2 BCL11B BPIFB1 BTK BTN3A1 CACTIN CD226 CD80 CPLX2 CTSB DEFA1 ELANE FST FSTL3 GPR17 H2BC12L IFNA21 IL23A IL23R IL27 IL4 IL4R IRF9 JAK3 MAD2L2 MAPK12 MUC1 NCKAP1 NDFIP1 NLRP3 NOD1 PAXIP1 PGLYRP2 SHLD2 TBX21 TCIRG1 TLR4
Column: Data_Sheet_1.xlsx-S6-Unnamed_44
Caption: = 125 and GSE57495 (n = 63), were utilized as the external validation cohorts (**Supplementary Table S1**)  Click here for additional data file

Genes (37): APLF APOA2 ATP7A BTN2A1 CEACAM3 CEBPA CLEC10A CLEC4G CNPY3 CPB2 CRISP3 CTSK DEFA3 FAM3A GPX1 HFE IFNB1 IL27RA IL5 IL6 KARS1 LILRB1 LOXL3 LPIN1 MTOR MUC2 PGLYRP3 PPBP PUM2 RIF1 SHLD1 SLAMF6 SPON2 STAT6 TFRC TRAF2 TUBB4B
Column: Data_Sheet_1.xlsx-S6-Unnamed_45
Caption: = 125 and GSE57495 (n = 63), were utilized as the external validation cohorts (**Supplementary Table S1**)  Click here for additional data file

Genes (38): ABL1 ARPC1A CD160 CEBPB CLCF1 CPN1 CTSH CTSL DEFA4 FCRL3 GAPT GRN HAVCR2 HK1 HLA-A HPSE IFNA2 IFNG IL6 IL6R KIR2DL4 KLK7 MALT1 MASP2 MUC3A NOD1 PLCD1 PRKDC RBM14 RC3H2 RPS19 SIRPB1 SLAMF6 SOCS5 SUPT6H TGFB1 TNFRSF13C TRAF6
Column: Data_Sheet_1.xlsx-S6-Unnamed_46
Caption: = 125 and GSE57495 (n = 63), were utilized as the external validation cohorts (**Supplementary Table S1**)  Click here for additional data file

Genes (38): ABR ADARB1 ADCYAP1 ARG1 BTNL3 CGAS CIB1 COLEC10 CPN2 CTNNBL1 CTSS DEFA5 ERCC1 HHLA2 HLA-B HLA-E IFNB1 IFNW1 IL13 IL6ST MUC4 N4BP2L2 NCKAP1 PALD1 PGLYRP4 PGRMC1 PRKCZ RAET1L RIGI SERPINB4 SH2D1B TCF3 TNFRSF14 TNFSF4 TP53BP1 TRIM22 VAV3 ZNF683
Column: Data_Sheet_1.xlsx-S6-Unnamed_47
Caption: = 125 and GSE57495 (n = 63), were utilized as the external validation cohorts (**Supplementary Table S1**)  Click here for additional data file

Genes (38): AICDA CADM1 CD300A CD55 CEACAM1 CEBPD CFHR4 CLC CNOT7 CR1 DAB2IP DEFA6 F2RL1 FCRL3 GATA3 H4C16 HLA-C HLA-F IFITM3 IL12A IL18 IL2 IL33 IRF9 LILRB1 LILRB2 LILRB4 MUC5AC PTGER4 RAET1G REG1A SH2B2 TAB1 TCF7 TIRAP TNFSF4 VAV3 WNT5A
Column: Data_Sheet_1.xlsx-S6-Unnamed_48
Caption: = 125 and GSE57495 (n = 63), were utilized as the external validation cohorts (**Supplementary Table S1**)  Click here for additional data file

Genes (40): BAIAP2 CEBPE CLEC4E CR2 CYBA DEFB1 DENND1B ERMAP EXOSC6 FCER1G FGL2 FZD5 GBP5 HEXIM1 HLA-E HLA-G IL12B IL1B IL2RA IL33R IL4R KARS1 KLK5 LEO1 LILRA2 MALT1 MUC6 PCGF2 PTPRC RARA REG1B SERPING1 SMAD7 SPON2 TAB1 TBX21 TFRC TNIP1 TUBB4B UNG
Column: Data_Sheet_1.xlsx-S6-Unnamed_49
Caption: = 125 and GSE57495 (n = 63), were utilized as the external validation cohorts (**Supplementary Table S1**)  Click here for additional data file

Genes (40): ABCB1 ANXA1 BTN3A2 BTN3A3 BTNL3 CEACAM8 CHUK CLU CNR1 CRHR1 CYLD DEFB4A FAM3A FCGR2B FOXP1 HAX1 HLA-F HMOX1 IL12RB1 IL1R1 IL4R IL6 KIR2DL4 MAD2L2 MIF MUC7 NCR3 NR4A3 NSD2 RAG1 RBCK1 RBM14 RELB RNF168 SH2D1B SIRPB1 TGFB1 THOC1 TNFAIP3 UBD
Column: Data_Sheet_1.xlsx-S6-Unnamed_50
Caption: = 125 and GSE57495 (n = 63), were utilized as the external validation cohorts (**Supplementary Table S1**)  Click here for additional data file

Genes (39): ANKRD17 ATAD5 BAIAP2 BATF BCL3 BTN3A1 CCR6 CDC42EP2 CFD CHPT1 CLEC10A CLEC4C CNR2 CRK DLG1 FCRL3 FOXP3 HFE HLA-G HPX IFNL1 IL12B IL18 IL4 IL7R LILRB4 MIF NFKB1 PAXIP1 POLR3F PRG3 RAB10 RAG2 RNASE3 SEMA7A TLR6 TP53BP1 TRIM6 TYRO3
Column: Data_Sheet_1.xlsx-S6-Unnamed_51
Caption: = 125 and GSE57495 (n = 63), were utilized as the external validation cohorts (**Supplementary Table S1**)  Click here for additional data file

Genes (37): ACOD1 AGER APOA1 ARPC1A ATP8A1 BCL6 BTN2A1 BTN3A3 CEBPG DLL1 DMBT1 FCRLB GATA2 GPRC5B HFE HLA-E IFI30 IL10 IL12RB1 IL6 LILRA2 LTA MAD2L2 MALT1 MAPK14 MLH1 MUCL1 NDFIP1 NLRP6 NRAS POLR3G RNASE6 RNF19B SWAP70 TMEM141 TNFRSF14 TNFSF4
Column: Data_Sheet_1.xlsx-S6-Unnamed_52
Caption: = 125 and GSE57495 (n = 63), were utilized as the external validation cohorts (**Supplementary Table S1**)  Click here for additional data file

Genes (38): ADARB1 APOA2 BTN2A2 BTN3A2 CD160 CIPC CKAP4 CLEC10A COL3A1 CXCL13 DCLRE1C DMBT1 GATA3 GPR183 HLA-F HLX IL10 IL13RA2 IL18 IL18R1 IL31RA JAG1 MSH2 MSH6 NR1H2 PAK1 PDPN PIK3AP1 PIK3R6 POLR3C RORA RPL30 SASH3 SIRT1 SPPL3 TAB1 TNFSF13 UNG
Column: Data_Sheet_1.xlsx-S6-Unnamed_53
Caption: = 125 and GSE57495 (n = 63), were utilized as the external validation cohorts (**Supplementary Table S1**)  Click here for additional data file

Genes (38): APLF BCL10 BCL11B BTN3A1 CD226 CLCF1 CLEC10A COLEC10 CREB3 DHX58 ELANE EXOSC3 GPI HHLA2 HLA-G HMGB1 IFITM3 IFNA2 IL12B INS IRF4 KLF1 MLH1 MUC20 NOD1 NSD2 PAK2 PSMB11 RAET1E RNF8 RORC RPL39 SLC27A2 TBX21 TICAM1 TMEM178A TRPM4 ZMAT3
Column: Data_Sheet_1.xlsx-S6-Unnamed_54
Caption: = 125 and GSE57495 (n = 63), were utilized as the external validation cohorts (**Supplementary Table S1**)  Click here for additional data file

Genes (39): A2M ANXA1 ATAD5 BTN2A1 CCL19 CCR7 CD200R1 CEBPA CR1 EBP EIF2AK4 EP300 EXO1 FFAR3 GLIPR1 HLX HMGB4 HPX IFNB1 IL18 IRAK3 ITGAL JAK3 MUL1 MYL9 MZB1 PAK3 PRKCZ RC3H1 RIGI RPS19 RSAD2 SH2B2 SPON2 STAT6 TNFSF13B TRIM38 UNC13D VKORC1
Column: Data_Sheet_1.xlsx-S6-Unnamed_55
Caption: = 125 and GSE57495 (n = 63), were utilized as the external validation cohorts (**Supplementary Table S1**)  Click here for additional data file

Genes (37): ARPC1A CD160 CD300A CLEC4A CMTM3 CNPY3 CR2 DDX21 EMP2 ESR1 F2 FFAR2 GCNT3 GPRC5B HEXIM1 HLA-DMB HMOX1 HSPD1 IL23R JAK3 KIR2DL4 KLK5 LILRB3 MAPK3 MSH2 NDFIP1 NLRX1 OTOP1 PIAS3 PLEKHA5 PPIE RAET1G REG3G S100A7 SEMA4A SUPT6H SYNCRIP
Column: Data_Sheet_1.xlsx-S6-Unnamed_56
Caption: = 125 and GSE57495 (n = 63), were utilized as the external validation cohorts (**Supplementary Table S1**)  Click here for additional data file

Genes (39): APOA1 ARG1 B2M CD244 CD28 CD36 CMKLR1 CRP CTSW CXCL13 F2RL1 FCER2 GALNT2 GAPT HHLA2 HLA-F IL1B IL31RA IPO7 KARS1 LCP1 LILRA3 MASP2 NFKBIZ NLRC5 NLRP10 OTOP1 P2RX7 PDPK1 POLQ RAPGEF1 RBCK1 S100A9 SHLD1 TCF3 TIRAP TNFSF13 VAV3 YAP1
Column: Data_Sheet_1.xlsx-S6-Unnamed_57
Caption: = 125 and GSE57495 (n = 63), were utilized as the external validation cohorts (**Supplementary Table S1**)  Click here for additional data file

Genes (39): ADORA1 APOA2 BAIAP2 CD200R1 CD74 CLEC12B CLEC4G COLEC10 CSK DTX3L ERCC1 ERMAP FCER1G FCGR2B FOXP3 HAVCR2 HLX IL1R1 IL27RA IRAK3 KCTD12 KIR2DL4 LGALS3 LILRA2 MAVS MSH6 NCKAP1 PGC PLCG2 POLR3F RAET1E RNF8 S100A12 SAMHD1 SPN SPON2 TCF7 TOB2 UBD
Column: Data_Sheet_1.xlsx-S6-Unnamed_58
Caption: = 125 and GSE57495 (n = 63), were utilized as the external validation cohorts (**Supplementary Table S1**)  Click here for additional data file

Genes (36): ADORA2A BCL6 CCL13 CCR9 CD40 CEBPG CHUK CLEC4G CR1 EXO1 EXOSC3 FCER1G FCN1 GAS6 HMGB1 IFNA2 IL2 KIT LGALS3 LGALS9 LILRB1 MAD2L2 NMI NR1D2 POLR3G PRKACA RAB31 RAET1L RBM14 RC3H1 SH2B2 STAT3 TBX21 TFRC TLR9 TREX1
Column: Data_Sheet_1.xlsx-S6-Unnamed_59
Caption: = 125 and GSE57495 (n = 63), were utilized as the external validation cohorts (**Supplementary Table S1**)  Click here for additional data file

Genes (37): ANXA1 ARG1 CD28 CD300A CD40LG CD55 CFHR4 CHGA CR1 CR2 CREBBP CXCL6 EOMES FCER2 FCN2 FGA GATA3 HEXIM1 HSPD1 IFI16 IFITM2 IFNB1 IL23A IL23R IL4 LGALS9 LILRB1 LY9 N4BP2L2 PGLYRP2 POLR3C PRKACB SASH3 STAT6 TGFB1 TRIM38 XCL1
Column: Data_Sheet_1.xlsx-S6-Unnamed_60
Caption: = 125 and GSE57495 (n = 63), were utilized as the external validation cohorts (**Supplementary Table S1**)  Click here for additional data file

Genes (33): ADGRE2 ARRB2 CAP1 CD226 COLEC10 CORO1A CREBBP CRK CTLA4 CXCL11 CYRIB FCGR2B FGA FGB GK ICAM1 IFNA2 IFNLR1 IL1B IL27RA IL4R MALT1 NOD2 PGLYRP3 POLL PRKACG RBCK1 SHLD2 THOC1 TP53BP1 TSC1 VAV3 VSIG4
Column: Data_Sheet_1.xlsx-S6-Unnamed_61
Caption: = 125 and GSE57495 (n = 63), were utilized as the external validation cohorts (**Supplementary Table S1**)  Click here for additional data file

Genes (33): AP1G1 BST2 BTNL3 CD40 CHI3L1 CLEC4D CRK CXCL5 FCRL3 FGB FGG HEXIM1 HK1 IFNB1 IL1R1 IL5 MUC17 POLM POLR3F PRDX3 PRKCD RIF1 RNF138 SASH3 SHLD1 SMAD7 TAB1 TIRAP TNFSF13B TNFSF4 VAT1 ZBTB1 ZBTB46
Column: Data_Sheet_1.xlsx-S6-Unnamed_62
Caption: = 125 and GSE57495 (n = 63), were utilized as the external validation cohorts (**Supplementary Table S1**)  Click here for additional data file

Genes (34): CD40LG CD46 CHIT1 CNPY3 CRKL CTSH DDX1 DDX17 ERMAP FOXJ1 GPI HAX1 HLA-A IFNE IL2 IL6 KDELR1 KLRK1 LILRB4 LRFN5 MAP3K7 MCOLN2 MICB MIF MUC13 MUCL1 PAXIP1 POLR3F POLR3G PRKCZ PSMA8 SEMG1 SHLD2 ZC3H12A
Column: Data_Sheet_1.xlsx-S6-Unnamed_63
Caption: = 125 and GSE57495 (n = 63), were utilized as the external validation cohorts (**Supplementary Table S1**)  Click here for additional data file

Genes (35): ATG7 BTK CD300LF CHUK CTSL DCAF1 DHX9 EIF2AK4 EOMES FOXJ1 FOXP3 GPNMB HLA-B IFNA1 IL10 IL2RA IL4 KLK5 LILRA2 MAPK3 MASP2 MUC15 MUC17 PADI2 PCBP2 PIK3AP1 POLR3C POLR3G PSMA1 RIF1 SARM1 SPAG11A SPINK5 UNG USP48
Column: Data_Sheet_1.xlsx-S6-Unnamed_64
Caption: = 125 and GSE57495 (n = 63), were utilized as the external validation cohorts (**Supplementary Table S1**)  Click here for additional data file

Genes (35): ANGPT1 BAIAP2 BATF BTLA BTN3A2 CD226 CD300LF DEFA1B DHX36 FOXP3 GAPDH GPRC5B HLA-C IFNA2 IL13 IL4R KLK7 LILRB4 LOXL3 MYB NCKAP1 NSD2 PGLYRP2 POLR3C PRKCQ PSMA2 PSMA8 SHLD3 SPPL3 SWAP70 TAB2 TGFB1 THOC1 TICAM1 VRK1
Column: Data_Sheet_1.xlsx-S6-Unnamed_65
Caption: = 125 and GSE57495 (n = 63), were utilized as the external validation cohorts (**Supplementary Table S1**)  Click here for additional data file

Paper: PMC7545319 (part 1 of 10)
